Paper: PMC8829727
Source: Rummagene, which extracts columns of genes from supplementary tables. Genes are given as human symbols even where the study used another organism, and not in the table's order.

Column: Data_Sheet_1.docx-2-Entry_name
Caption: because only partially meeting inclusion criteria, but relevant for the discussion, are listed in **Supplementary Data 1**  Papers not included (only partially meeting inclusion criteria), but relevant for the discussion, grouped by reasons of rejection  Click here for additional data file
Genes (75): ACE2, ADAMTS13, ADM, AGRP, AMBP, BMP6, CA5A, CCL17, CCL3, CD4, CD40LG, CD84, CEACAM8, CTRC, CTSL, CXCL1, DCN, DECR1, DKK1, FABP2, FGF21, FGF23, GLO1, HAO1, HAVCR1, HBEGF, IDUA, IKBKG, IL16, IL17D, IL18, IL27, IL36R, IL4R, IL6, ITGB1BP2, KITLG, LEP, LPL, MARCO, MERTK, MMP12, MMP7, NPPB, OLR1, PAPPA, PARP1, PDCD1LG2, PGF, PIGR, PRELP, PRSS27, PRSS8, PTX3, REN, SELPLG, SERPINA12, SLAMF7, SOD2, SORT1, SPON2, SRC, STK4, TEK, TF, TGM2, THBS2, THPO, TNFRSF10A, TNFRSF10B, TNFRSF11A, TNFRSF13B, VEGFD, VSIG2, XCL1

Column: Data_Sheet_1.docx-3-biomarkers; Data_Sheet_1.docx-4-biomarkers
Genes (40): ADAMTS13, ADM, ANGPT1, BMP6, BOC, CD40LG, CD84, CTRC, CXCL1, DECR1, FGF21, FGF23, GLO1, HAVCR1, IDUA, IL17D, IL18, IL27, IL36R, IL4R, IL6, KITLG, MERTK, OLR1, PAPPA, PGF, PRSS27, REN, SERPINA12, SLAMF7, SOD2, SPON2, SRC, STK4, TEK, TF, THBS2, TNFRSF10A, TNFRSF10B, TNFRSF11A

Column: Data_Sheet_1.docx-3-biomarkers_1; Data_Sheet_1.docx-4-biomarkers_1
Genes (36): ACE2, AGRP, AMBP, CA5A, CCL17, CCL3, CD4, CEACAM8, CTSL, DCN, FABP2, GDF2, HAO1, HBEGF, IKBKG, IL16, ITGB1BP2, LEP, LPL, MARCO, MMP12, MMP7, NPPB, PARP1, PDCD1LG2, PRELP, PRSS8, PTX3, SELPLG, SORT1, TGM2, THPO, TNFRSF13B, VEGFD, VSIG2, XCL1

Column: Data_Sheet_1.docx-5-biomarkers
Genes (39): ADAMTS13, ADM, ANGPT1, BMP6, BOC, CD40LG, CD84, CTRC, CXCL1, DECR1, FGF21, FGF23, GLO1, HAVCR1, IDUA, IL17D, IL18, IL27, IL36R, IL4R, IL6, KITLG, MERTK, OLR1, PAPPA, PGF, PRSS27, REN, SERPINA12, SLAMF7, SOD2, SPON2, SRC, STK4, TEK, TF, TNFRSF10A, TNFRSF10B, TNFRSF11A

Column: Data_Sheet_1.docx-5-biomarkers_1
Genes (37): ACE2, AGRP, AMBP, CA5A, CCL17, CCL3, CD4, CEACAM8, CTSL, DCN, FABP2, GDF2, HAO1, HBEGF, IKBKG, IL16, ITGB1BP2, LEP, LPL, MARCO, MMP12, MMP7, NPPB, PARP1, PDCD1LG2, PRELP, PRSS8, PTX3, SELPLG, SORT1, TGM2, THBS2, THPO, TNFRSF13B, VEGFD, VSIG2, XCL1

Column: Data_Sheet_1.docx-7-MEDIA-DHF_cohort
Genes (20): ADM, AGRP, AMBP, CD4, CTSL, FGF23, IL27, IL36R, LEP, MMP7, NPPB, PDCD1LG2, PGF, SPON2, TF, THBS2, TNFRSF11A, TNFRSF13B, VEGFD, XCL1

Column: Data_Sheet_1.docx-7-STANISLAS_cohort
Genes (9): ADM, DCN, FGF23, HAVCR1, LEP, LPL, NPPB, PRELP, XCL1
